Paper: PMC10521995
Gene lists read by software from the paper's tables and supplementary files (Rummagene). Names were converted to human gene symbols, whatever the organism studied; row order is not kept.

Column: pone.0291029.s022.xlsx-Fluidigm_qPCR_Panel-Target
Caption: the manufacturer’s instructions. Briefly, a custom 96-gene Delta Gene Assay panel (Fluidigm) was designed (**S1 Table**)  Fluidigm delta gene assay panel.(XLSX)  Click here for additional data file
Genes (95): APOE, APP, ASCL1, AXIN2, BAG3, BCL11B, BIN1, CDX2, CHAT, CLU, CRYBB1, CUX1, DACH1, DBH, DCX, DLG4, DLX2, EIF4A2, EMX1, EMX2, EN1, EN2, EOMES, FOXA2, FOXG1, GAD1, GAPDH, GATA4, GFAP, HOXA2, HOXA5, HOXB2, HOXB4, HOXC5, ISL1, KIRREL2, LHX2, LHX5, LIN28A, LIN28B, LMNA, LMNB1, LMX1A, MAP2, MAPT, MBP, MKI67, MNX1, MYC, NANOG, NCAM1, NEUROG2, NKX2-1, NKX6-1, NR4A2, OLIG1, OLIG2, OTX2, PAX3, PAX6, PCP2, PDGFRA, PHOX2A, PHOX2B, PICALM, POU5F1, PROM1, PROX1, PSEN1, PVALB, RBFOX3, RELN, RPL13, S100B, SATB2, SLC17A6, SLC17A7, SLC1A3, SLC32A1, SLC6A3, SOX1, SOX10, SOX17, SOX2, SRSF2, SST, SYN1, SYP, TBR1, TBXT, TH, TPH2, TUBB3, UBC, ZBTB16

Column: pone.0291029.s023.xlsx-Het_vs_WT_Day23_FOSB_prox_genes-HUGO_Gene_Symbol; pone.0291029.s023.xlsx-Hom_vs_WT_Day23_FOSB_prox_genes-HUGO_Gene_Symbol
Caption: least 0.5 and FDR <0.1 in day 23 iN cells (Fig 4B, S12B–S12D Fig; **S2 Table**)  Differentially expressed genes within 1 Mb of FOSB.(XLSX)  Click here for additional data file
Genes (37): APOE, BCAM, BCL3, BLOC1S3, CCDC61, CCDC8, CLASRP, CLPTM1, DMPK, DMWD, EML2, ERCC1, ERCC2, FBXO46, GEMIN7, HIF3A, IRF2BP1, MARK4, MYPOP, NECTIN2, NOVA2, OPA3, PNMA8A, POLR1G, PPP1R37, PPP5C, PVR, QPCTL, RELB, RTN2, SIX5, SNRPD2, SYMPK, TOMM40, TRAPPC6A, VASP, ZNF180
